Paper: PMC13577533
Source: Rummagene, which extracts columns of genes from supplementary tables. Genes are given as human symbols even where the study used another organism, and not in the table's order.

Column: pcbi.1014698.s004.xlsx-CFTR_Data-全部基因
Genes (626): A2M AARS1 AARS2 ABCB10 ABCB7 ABCB8 ABCC11 ACADVL ACLY ACSL3 ACSL4 ACTN1 ACTN2 ACTN3 ACTN4 ACTR1A ACTR3 ACTR3B ADAM17 ADRM1 AFG2A AGK AHCY AHNAK AHSA1 AIFM1 AIMP1 AKAP12 ALDH1B1 ALDOA ALG1 ALOX12B AMFR ANKRD13A ANXA1 ANXA3 ANXA5 AP1B1 APMAP ARCN1 ARF4 ARL1 ARL6IP4 ARPC1B ARPC2 ARPC5L ATAD3A ATP2A1 ATP2A2 ATP2A3 ATP2B1 ATP2B4 ATP5F1A ATP5F1B ATP5MF ATP5MG ATP5PD ATP5PO ATXN10 AUP1 B2M BAG2 BAG3 BLMH BSG C1QBP C3 CAD CALHM3 CALML3 CALR CALU CANX CAP1 CAPN2 CAPZA1 CAPZA2 CAPZB CAST CAT CAV1 CBR1 CCAR2 CCDC80 CCT2 CCT4 CCT5 CCT8 CDC37 CDH1 CDH3 CFTR CHUK CIP2A CLIC1 CLPTM1 CLTC CLTCL1 CNN2 CNOT12 COG6 COPA COPB1 COPB2 COPE COPG1 COPG2 CPNE1 CSTA CTBP2 CTNNA1 CTNNB1 CTPS1 CTSD DAAM1 DAP3 DARS1 DAZAP1 DBN1 DBNL DCTN1 DCTN2 DDOST DERL1 DERL2 DES DNAJA1 DNAJA2 DNAJB1 DNAJB12 DNAJB2 DNAJB6 DNM2 DPM1 DSC1 DSP DSTN DYM DYNC1H1 DYNC1LI2 EBNA1BP2 ECI2 EEF1B2 EEF2 EGFR EHD1 EIF2B4 EIF3A EIF3E EIF3F EIF3I EIF3K EIF3L EIF3M EIF5A ELOB ELOC EMD ENO1 EPCAM EPPK1 EPRS1 ERAP1 ERH ERLIN1 ESYT1 ESYT2 EXOC4 EXOC7 EXOC8 EXOSC6 EZR FABP5 FAF2 FAR1 FASN FBXO21 FHL1 FHL2 FKBP8 FLG2 FLII FLNB FSCN1 FTH1 GALK1 GANAB GCDH GDI1 GDI2 GFPT1 GGCT GLO1 GMPPA GPI GPRC5A GRN GRPEL1 GSDMA GSN H1-10 HAX1 HDAC2 HLA-E HLA-F HNRNPC HNRNPM HNRNPUL1 HPX HRNR HSD17B12 HSD17B4 HSP90B1 HSPA4 HSPA4L HSPA5 HSPA8 HSPA9 HSPB1 HSPD1 HSPE1 HSPH1 HUWE1 HYOU1 IARS1 ICAM1 IDH2 IDH3A IDH3B IGF2BP2 IGF2BP3 IL1R2 IMMT IMPDH2 IPO4 IPO7 IPO8 IPO9 IQGAP3 IRS4 ISG15 ITCH ITGA2 ITGA3 ITGB1 ITGB4 ITIH2 KDELR1 KDELR2 KHSRP KLHDC10 KLHL22 KPLCE KPNA2 KPNA6 KPNB1 KPRP KRT18 KRT23 KRT33A KRT7 KRT72 KRT80 LAMA5 LAMB3 LAMP1 LANCL1 LDHA LDHAL6A LDHB LGALS3BP LIMA1 LIMCH1 LMAN2 LMNA LMNB1 LMNB2 LMO7 LPCAT1 LRBA LRPPRC LRRFIP2 LTF LTN1 MAP1B MARCKS MAT2A MC1R MCM2 MCM4 MCM6 MCM7 MDH2 MDN1 MEN1 MMS19 MOV10 MPRIP MRI1 MRPL11 MRPL41 MRPS30 MSN MTHFD1 MTOR MVP MX1 MX2 MYH1 MYH10 MYH11 MYH13 MYH14 MYH2 MYH3 MYH4 MYH6 MYH7 MYH7B MYH8 MYH9 MYL12A MYL6 MYL9 MYO18A MYO1A MYO1B MYO1C MYO1D MYO1G MYO6 NAP1L1 NCAPD2 NCAPG NCAPH NCBP1 NCBP2 NCEH1 NDUFA9 NDUFS1 NHERF1 NHERF2 NMRAL1 NOP53 NPEPPS NTPCR NUP210 OTULIN P4HB PABPC1 PABPC1L PABPC3 PABPC4 PABPC5 PARK7 PAWR PCBP2 PCBP3 PCF11 PCMT1 PDIA3 PDIA4 PDIA6 PDXDC1 PDXK PFKL PFN1 PGAM1 PGAM2 PGAM4 PGK1 PGRMC1 PGRMC2 PHB1 PHGDH PJA2 PKM PLD3 PLEC POF1B POLR2E PPA1 PPP1R12A PPP2CA PPP2CB PPP2R1A PPP2R1B PPP2R2A PPP2R2B PPP2R2D PPP6R3 PRDX1 PRDX2 PRDX6 PRKCSH PRKDC PRPF39 PRRC2C PSMA1 PSMA2 PSMA3 PSMA4 PSMA5 PSMA6 PSMA7 PSMA8 PSMB1 PSMB2 PSMB3 PSMB4 PSMB5 PSMB8 PSMC2 PSMC3 PSMC4 PSMC5 PSMC6 PSMD1 PSMD11 PSMD12 PSMD14 PSMD3 PSMD4 PSMD7 PSMD8 PTCD3 PTGES PTMA PURB PXDN PYGB PYGL PZP QPCT RAB14 RAB18 RAB3B RAB3GAP2 RAB5A RAB5B RAB5C RAC2 RACK1 RANBP1 RANBP2 RARS1 RASEF RBBP4 RCN1 RCN2 RDX RFC2 RFC5 RGPD1 RGPD2 RGPD4 RNH1 RPL10 RPL10A RPL14 RPL15 RPL21 RPL24 RPL28 RPL3 RPL32 RPL34 RPL35A RPL36 RPL37A RPL5 RPL7 RPL8 RPLP0 RPLP1 RPLP2 RPN1 RPS12 RPS13 RPS15 RRM2 RTRAF RUVBL1 RUVBL2 S100A8 SAAL1 SACM1L SAE1 SAMHD1 SAR1A SCAMP2 SCRIB SDHA SEC16A SEC23A SEC23B SEC24C SEC61A1 SEPTIN7 SERPINA1 SERPINB12 SERPINC1 SERPINH1 SF3B2 SFN SFXN1 SFXN3 SKIC8 SKP1 SLC16A1 SLC25A10 SLC25A11 SLC25A12 SLC25A13 SLC25A24 SLC25A3 SLC25A31 SLIRP SMARCC2 SMC4 SNRPA SNX27 SORCS1 SPECC1L SPRR1B SPTAN1 SPTBN1 SPTLC2 SRP14 SRRM1 SRSF9 SSBP1 SSR1 SSR4 STAU1 STOML2 STRAP STRBP SUCLA2 SUCLG2 SURF4 TAF10 TAGLN2 TAP2 TARDBP TARS2 TAX1BP1 TBC1D15 TBC1D9B TECR TES TF TGM2 TGM3 THADA TIMM50 TKT TM9SF2 TM9SF3 TMEM165 TMEM33 TMEM40 TMOD2 TMOD3 TNPO3 TNRC6B TNS3 TOP2A TOR4A TP53 TP53BP1 TPI1 TPM1 TPM2 TPM4 TPR TRAFD1 TRIM21 TRIM28 TRIM29 TRIM5 TTBK2 TTC27 TTI1 TUBA8 TUBB1 TUBB3 TUBB6 TUBG2 UBA1 UBAC2 UBE3C UBR3 UBR4 UBR5 UBTF UBXN1 UGDH UGGT1 UNC45A UPF1 UQCRC1 UQCRC2 VAPA VAPB VCL VCP VDAC2 VGLL3 VIM VTN XPNPEP3 XPO1 XPO4 XPOT XRCC5 YME1L1 YTHDF2 YTHDF3 YWHAB YWHAE YWHAG YWHAH YWHAZ ZW10 ZYG11B

Column: pcbi.1014698.s004.xlsx-CFTR_Data-野生相互作用
Genes (115): ACTN1 ACTN2 ACTN4 ACTR3 ACTR3B ARPC2 ARPC4 BAG2 C3 CALR CCT2 CCT4 CCT5 CFTR CLTC COPB2 COPG1 CPNE1 CSTA CTNNA1 CTNNB1 DARS1 DCTN1 DES DLST DNM2 DSP EEF1B2 EEF2 EGFR EIF3K ELOC EMD EPRS1 EXOC4 EXOC7 EXOSC6 FLII HSP90B1 HSPA4 HSPA5 HSPA8 HSPA9 HSPD1 HSPH1 IARS1 IDH3A IPO7 ITGA2 KPNA2 KPNB1 LMNA LMNB1 MCM4 MCM6 MCM7 MDH2 MSN MTOR MYH9 NCAPG NCAPH NHERF1 NHERF2 P4HB PABPC1 PDIA3 PFN1 PGRMC1 PPP2CA PPP2CB PPP2R1A PPP2R1B PPP2R2A PSMA1 PSMA3 PSMA5 PSMA6 PSMC2 RAB5A RACK1 RANBP2 RBBP4 RPL14 RPL5 RPLP0 RPLP1 RUVBL1 RUVBL2 SEC23A SFN SKP1 SMC4 SPTAN1 SPTBN1 SRRM1 SRSF9 TF TGM2 TOP2A TPM1 TRIM28 TUBB3 UBR5 VAPA VCL VCP VIM XPO1 XRCC5 YWHAB YWHAE YWHAG YWHAH YWHAZ

Column: pcbi.1014698.s004.xlsx-CFTR_Data-Unnamed_2
Genes (387): A2M AARS1 AARS2 ABCB7 ACSL3 ACSL4 ACTN1 ACTN2 ACTN4 ACTR1A ACTR3 ACTR3B ADAM17 AHCY AHNAK AIFM1 ALDH1B1 ALDOA ALOX12B ANXA1 ANXA3 ANXA5 AP1B1 APMAP ARF4 ARL1 ARPC2 ARPC4 ARPC5L ATP2A1 ATP2A2 ATP2A3 ATP2B1 ATP2B4 ATP5F1A ATP5F1B ATP5PO ATXN10 BAG2 BLMH C1QBP C3 CAD CALHM3 CALR CAP1 CAPZA1 CAPZA2 CAT CAV1 CCDC80 CCT2 CCT4 CCT5 CCT8 CDC37 CIP2A CLTC COG6 COPB2 COPG1 CPNE1 CSTA CTNNA1 CTNNB1 CTPS1 DAAM1 DARS1 DBN1 DBNL DCTN1 DDOST DERL1 DES DLST DNAJA1 DNAJA2 DNAJB6 DNM2 DSC1 DSP DYM DYNC1H1 DYNC1LI2 ECI2 EEF1B2 EEF2 EGFR EHD1 EIF2B4 EIF3I EIF3K ELOB ELOC EMD ENO1 EPCAM EPPK1 EPRS1 ERAP1 ESYT2 EXOC4 EXOC7 EXOC8 EXOSC6 FABP5 FASN FBXO21 FHL1 FKBP8 FLG2 FLII GCDH GGCT GPI GPRC5A GRN GRPEL1 GSDMA HNRNPC HNRNPM HNRNPUL1 HPX HRNR HSD17B12 HSP90B1 HSPA4 HSPA4L HSPA5 HSPA8 HSPA9 HSPD1 HSPE1 HSPH1 HUWE1 HYOU1 IARS1 IDH2 IDH3A IDH3B IGF2BP2 IGF2BP3 IMMT IMPDH2 IPO4 IPO7 IPO8 IPO9 IRS4 ITGA2 KHSRP KLHL22 KPLCE KPNA2 KPNB1 KPRP KRT23 KRT33A KRT7 KRT72 KRT80 LAMA5 LAMP1 LANCL1 LDHA LGALS3BP LIMA1 LIMCH1 LMNA LMNB1 LMNB2 LMO7 LPCAT1 LRBA LRRFIP2 LTF LTN1 MAP1B MARCKS MCM4 MCM6 MCM7 MDH2 MDN1 MRI1 MRPL41 MRPS30 MSN MTHFD1 MTOR MYH1 MYH10 MYH11 MYH13 MYH14 MYH2 MYH3 MYH4 MYH6 MYH7 MYH7B MYH8 MYH9 MYL12A MYL6 MYL9 MYO1A MYO1B MYO1C MYO1D MYO1G MYO6 NAP1L1 NCAPD2 NCAPG NCAPH NHERF1 NHERF2 NMRAL1 NPEPPS NTPCR NUP210 P4HB PABPC1 PABPC1L PABPC3 PABPC4 PABPC5 PAWR PCBP3 PCF11 PCMT1 PDIA3 PDIA6 PFKL PFN1 PGK1 PGRMC1 PGRMC2 PHGDH PJA2 PKM PLEC POF1B PPP1R12A PPP2CA PPP2CB PPP2R1A PPP2R1B PPP2R2A PPP2R2D PPP6R3 PRDX1 PRDX2 PRDX6 PSMA1 PSMA3 PSMA5 PSMA6 PSMB3 PSMC2 PSMC3 PSMC4 PSMC6 PTMA PYGB PZP QPCT RAB14 RAB18 RAB5A RAB5B RAB5C RACK1 RANBP1 RANBP2 RASEF RBBP4 RCN1 RCN2 RGPD4 RNH1 RPL14 RPL21 RPL24 RPL28 RPL3 RPL32 RPL5 RPL7 RPL8 RPLP0 RPLP1 RPLP2 RPN1 RPS12 RPS13 RUVBL1 RUVBL2 S100A8 SAAL1 SACM1L SAE1 SCAMP2 SDHA SEC23A SEC23B SERPINH1 SF3B2 SFN SFXN1 SKP1 SLC16A1 SLC25A11 SLC25A13 SLC25A24 SLC25A3 SLC25A31 SMC4 SNX27 SPECC1L SPRR1B SPTAN1 SPTBN1 SPTLC2 SRRM1 SRSF9 SSBP1 SSR4 STOML2 SUCLA2 SUCLG2 TAGLN2 TARDBP TARS2 TBC1D15 TBC1D9B TECR TES TF TGM2 TGM3 THADA TIMM50 TM9SF3 TMEM33 TMOD2 TMOD3 TNPO3 TOP2A TP53BP1 TPI1 TPM1 TPM2 TPM4 TRIM21 TRIM28 TRIM29 TRIM5 TTC27 TTI1 TUBA8 TUBB1 TUBB3 TUBB6 UBE3C UBR3 UBR4 UBR5 UNC45A UQCRC2 VAPA VAPB VCL VCP VIM XPNPEP3 XPO1 XPO4 XPOT XRCC5 YTHDF2 YWHAB YWHAE YWHAG YWHAH YWHAZ

Column: pcbi.1014698.s004.xlsx-CFTR_Data-疾病状态互作
Genes (107): A2M ACTN1 ACTN2 AMFR ATP5F1A ATP5PO C3 CAPN2 CCT2 CCT4 CCT5 CDH1 CFTR CHUK CTNNA1 CTNNB1 DERL1 DES DNM2 DSP EGFR ELOC EMD EXOSC6 EZR HDAC2 HSP90B1 HSPA4 HSPA5 HSPA8 HSPA9 HSPB1 HSPD1 HSPH1 ISG15 ITCH ITGA2 ITGA3 ITGB1 ITGB4 KHSRP KPNA2 KPNB1 LMNA LMNB1 MCM2 MCM4 MCM6 MCM7 MSN MYH9 NCAPG NCBP1 NHERF2 P4HB PABPC1 PDIA3 PDIA4 PFN1 PLEC PPP1R12A PPP2CA PPP2CB PPP2R1A PPP2R1B PSMA1 PSMA2 PSMA3 PSMA4 PSMA5 PSMA6 PSMA7 PSMB1 PSMB3 PSMB4 PSMB5 PSMC2 PSMC6 PSMD1 PSMD4 PSMD7 RAB5A RBBP4 RFC2 SERPINA1 SKP1 SMC4 SNRPA SPTAN1 SPTBN1 SRRM1 SRSF9 TGM2 TP53 TPM1 UBA1 UBR5 VCL VCP VIM VTN XPO1 XRCC5 YWHAB YWHAE YWHAH YWHAZ

Column: pcbi.1014698.s004.xlsx-CFTR_Data-Unnamed_4
Genes (517): A2M ABCB10 ABCB8 ABCC11 ACLY ACSL3 ACSL4 ACTN1 ACTN2 ACTN4 ACTR1A ACTR3 AFG2A AGK AHCY AHNAK AHSA1 AIMP1 AKAP12 ALDH1B1 ALDOA ALG1 AMFR ANKRD13A ANXA1 ANXA3 ANXA5 AP1B1 APMAP ARF4 ARL1 ARL6IP4 ARPC5L ATAD3A ATP2A1 ATP2A2 ATP2A3 ATP5F1A ATP5F1B ATP5MG ATP5PD ATP5PO AUP1 BAG2 BAG3 BSG C1QBP C3 CAD CALHM3 CALML3 CALR CAP1 CAPN2 CAPZA1 CAPZA2 CAST CAV1 CBR1 CCAR2 CCDC80 CCT2 CCT4 CCT5 CCT8 CDC37 CDH1 CDH3 CHUK CLPTM1 CLTC CNN2 CNOT12 COPA COPB1 COPB2 COPE COPG1 CPNE1 CSTA CTBP2 CTNNA1 CTNNB1 CTPS1 CTSD DAP3 DARS1 DAZAP1 DBN1 DBNL DCTN1 DCTN2 DDOST DERL1 DERL2 DES DLST DNAJA1 DNAJA2 DNAJB1 DNAJB12 DNAJB2 DNAJB6 DNM2 DPM1 DSC1 DSP DSTN DYNC1H1 DYNC1LI2 EBNA1BP2 ECI2 EEF1B2 EEF2 EGFR EHD1 EIF3A EIF3E EIF3I EIF3K EIF3M EIF5A ELOB ELOC EMD ENO1 EPCAM EPPK1 EPRS1 ERAP1 ERH ERLIN1 ESYT1 ESYT2 EXOC4 EXOSC6 EZR FABP5 FAF2 FASN FBXO21 FKBP8 FLG2 FLII FSCN1 FTH1 GANAB GCDH GDI1 GFPT1 GLO1 GPI GRN GRPEL1 H1-10 HAX1 HDAC2 HNRNPC HNRNPM HNRNPUL1 HPX HRNR HSD17B12 HSD17B4 HSP90B1 HSPA4 HSPA4L HSPA5 HSPA8 HSPA9 HSPB1 HSPD1 HSPE1 HSPH1 HYOU1 IARS1 ICAM1 IGF2BP2 IGF2BP3 IL1R2 IMMT IMPDH2 IPO4 IPO7 IPO9 IQGAP3 ISG15 ITCH ITGA2 ITGA3 ITGB1 ITGB4 KDELR1 KDELR2 KHSRP KLHDC10 KLHL22 KPLCE KPNA2 KPNA6 KPNB1 KPRP KRT7 KRT72 KRT80 LAMA5 LAMB3 LAMP1 LANCL1 LDHA LDHAL6A LDHB LGALS3BP LIMA1 LIMCH1 LMAN2 LMNA LMNB1 LMNB2 LMO7 LPCAT1 LRPPRC LRRFIP2 LTF LTN1 MAP1B MARCKS MAT2A MCM2 MCM4 MCM6 MCM7 MMS19 MOV10 MPRIP MRPL11 MRPL41 MRPS30 MSN MTHFD1 MVP MX2 MYH1 MYH10 MYH11 MYH13 MYH14 MYH2 MYH3 MYH4 MYH6 MYH7 MYH7B MYH8 MYH9 MYL12A MYL6 MYL9 MYO18A MYO1A MYO1B MYO1C MYO1D MYO1G MYO6 NAP1L1 NCAPG NCAPH NCBP1 NCBP2 NCEH1 NDUFA9 NHERF2 NOP53 NPEPPS NTPCR NUP210 OTULIN P4HB PABPC1 PABPC1L PABPC3 PABPC4 PABPC5 PARK7 PAWR PCBP3 PCF11 PCMT1 PDIA3 PDIA4 PDIA6 PDXDC1 PDXK PFKL PFN1 PGAM1 PGAM2 PGAM4 PGK1 PGRMC1 PGRMC2 PHB1 PHGDH PKM PLD3 PLEC POF1B POLR2E PPA1 PPP1R12A PPP2CA PPP2CB PPP2R1A PPP2R1B PPP2R2A PPP2R2B PPP2R2D PPP6R3 PRDX1 PRDX2 PRDX6 PRPF39 PRRC2C PSMA1 PSMA2 PSMA3 PSMA4 PSMA5 PSMA6 PSMA7 PSMA8 PSMB1 PSMB2 PSMB3 PSMB4 PSMB5 PSMC2 PSMC3 PSMC4 PSMC6 PSMD1 PSMD11 PSMD12 PSMD14 PSMD3 PSMD4 PSMD7 PSMD8 PTCD3 PTGES PTMA PURB PXDN PYGB PYGL PZP QPCT RAB14 RAB18 RAB3B RAB3GAP2 RAB5A RAB5B RAB5C RAC2 RACK1 RARS1 RASEF RBBP4 RCN1 RCN2 RFC2 RFC5 RNH1 RPL10A RPL14 RPL15 RPL21 RPL24 RPL28 RPL3 RPL32 RPL34 RPL36 RPL37A RPL5 RPL7 RPL8 RPLP0 RPLP1 RPLP2 RPN1 RPS12 RPS13 RPS15 RTRAF RUVBL1 RUVBL2 SAMHD1 SAR1A SCAMP2 SCRIB SDHA SEC16A SEC23A SEC23B SEC24C SERPINA1 SERPINC1 SERPINH1 SF3B2 SFN SFXN1 SFXN3 SKIC8 SKP1 SLC25A10 SLC25A11 SLC25A12 SLC25A13 SLC25A24 SLC25A3 SLC25A31 SLIRP SMARCC2 SMC4 SNRPA SNX27 SORCS1 SPECC1L SPRR1B SPTAN1 SPTBN1 SPTLC2 SRP14 SRRM1 SRSF9 SSBP1 SSR1 SSR4 STOML2 STRBP SURF4 TAF10 TAGLN2 TARDBP TAX1BP1 TBC1D9B TECR TES TF TGM2 TGM3 THADA TIMM50 TKT TM9SF2 TM9SF3 TMEM165 TMEM33 TMOD2 TMOD3 TNPO3 TNS3 TOP2A TOR4A TP53 TP53BP1 TPI1 TPM1 TPM2 TPM4 TPR TRAFD1 TRIM21 TRIM28 TRIM29 TTC27 TTI1 TUBA8 TUBB1 TUBB3 TUBB6 TUBG2 UBA1 UBAC2 UBE3C UBR4 UBR5 UBXN1 UGDH UGGT1 UNC45A UPF1 UQCRC1 UQCRC2 VAPA VAPB VCL VCP VDAC2 VIM VTN XPNPEP3 XPO1 XPO4 XRCC5 YME1L1 YTHDF3 YWHAB YWHAE YWHAG YWHAH YWHAZ ZW10 ZYG11B

Column: pcbi.1014698.s004.xlsx-CFTR_Data-疾病下低温1h
Genes (203): ACTN1 ACTN2 ACTN4 ACTR1A AMFR AP1B1 ATAD3A ATP5F1A ATP5F1B ATP5MF BAG2 BSG C1QBP C3 CALR CANX CAPN2 CAV1 CCT2 CCT4 CCT5 CDC37 CDH1 CFTR CLTC COPB1 COPB2 COPE COPG1 CTBP2 CTNNA1 CTNNB1 DCTN1 DCTN2 DDOST DERL1 DES DLST DNM2 DSP DYNC1H1 EEF2 EGFR EIF3A EIF3E EIF3F EIF3I EIF3K ELOB ELOC EMD EPRS1 EXOSC6 EZR FAR1 FHL2 HDAC2 HNRNPC HNRNPM HSP90B1 HSPA5 HSPA8 HSPB1 HSPD1 HSPH1 ISG15 ITGB4 KPNA2 KPNB1 KRT18 LAMA3 LAMB3 LMNA MAP1B MCM2 MCM4 MCM6 MCM7 MEN1 MYH9 NCAPH NCBP1 NCBP2 NHERF2 NME1 P4HB PABPC1 PCBP2 PDIA3 PDIA4 PFN1 PGRMC1 PLEC PNN POLR2E PPP1R12A PPP2CA PPP2CB PPP2R1A PRKCSH PSMA1 PSMA2 PSMA3 PSMA4 PSMA5 PSMA6 PSMA7 PSMB1 PSMB2 PSMB3 PSMB4 PSMB5 PSMC2 PSMC3 PSMC4 PSMC5 PSMC6 PSMD1 PSMD11 PSMD12 PSMD13 PSMD14 PSMD3 PSMD4 PSMD6 PSMD7 PTPN1 RAB5IF RACK1 RBBP4 RDX RFC2 RFC4 RFC5 RPL10 RPL10A RPL14 RPL15 RPL21 RPL24 RPL28 RPL3 RPL32 RPL34 RPL35A RPL37A RPL5 RPL7 RPL8 RPLP0 RPLP1 RPLP2 RPN1 RPS12 RPS13 RUVBL1 RUVBL2 SEC23A SEC24C SF3B2 SFN SKP1 SLC25A12 SMARCC2 SMC4 SNRPA SPTAN1 SPTBN1 SRP14 SRRM1 SRSF9 SSR1 SSR4 STRAP STUB1 TELO2 TF TGM2 TP53 TP53BP1 TPM1 TPR TRIM28 TUBA8 TUBB3 TUBGCP3 UBA2 UBR5 UBTF UPF1 UQCRC1 UQCRC2 VCL VCP VIM XPO1 XRCC5 YWHAB YWHAE YWHAG YWHAH YWHAZ ZW10

Column: pcbi.1014698.s004.xlsx-CFTR_Data-Unnamed_6
Genes (479): AAR2 ACLY ACSL3 ACSL4 ACTN1 ACTN2 ACTN4 ACTR1A ACTR3 ADRM1 AFG2A AHNAK AHSG AKAP12 ALDH1B1 ALDOA AMFR ANKRD13A ANXA1 ANXA5 AP1B1 APMAP APOL2 ARCN1 ARF4 ARL1 ARL6IP4 ATAD3A ATP2A1 ATP2A2 ATP2A3 ATP5F1A ATP5F1B ATP5MF ATP5PD BAG2 BAG3 BSG C1QBP C3 CAD CALHM3 CALM3 CALML3 CALML5 CALR CALU CANX CAP1 CAPN2 CAPNS1 CAPZA1 CAPZB CAV1 CBR1 CCAR2 CCDC80 CCT2 CCT4 CCT5 CDC37 CDH1 CDH3 CDS2 CFTR CKMT1A CLPTM1 CLTC CLTCL1 CNN2 CNOT12 COPB1 COPB2 COPE COPG1 COPS4 CSTA CTBP2 CTNNA1 CTNNB1 CTPS1 CTSD DAP3 DBN1 DBNL DCTN1 DCTN2 DDOST DERL1 DES DHRS7B DLST DNAJA1 DNAJA2 DNAJB12 DNAJB2 DNAJB6 DNM2 DPM1 DSP DSTN DYNC1H1 DYNC1LI2 EBNA1BP2 ECI2 EEF1B2 EEF2 EGFR EIF3A EIF3E EIF3F EIF3I EIF3K EIF3L EIF3M ELOB ELOC EMD ENO1 ENTPD4 EPPK1 EPRS1 ERAP1 ERGIC1 ERH ESYT2 EXOSC6 EZR FAF2 FAR1 FASN FHL2 FLG2 FLII FLNB FTH1 GANAB GCDH GFPT1 GFPT2 GLO1 GLUD1 GMPPA GNAI3 GPRC5A GRN GRPEL1 HAX1 HDAC2 HNRNPC HNRNPM HNRNPUL1 HPX HRNR HSD17B4 HSP90B1 HSPA5 HSPA8 HSPA9 HSPB1 HSPD1 HSPH1 HYOU1 IGF2BP2 IGF2BP3 IL1R2 IMMT IMPDH2 IPO7 IPO9 ISG15 ITGB4 KANK2 KDELR1 KDELR2 KHSRP KLHDC10 KLHL22 KPNA2 KPNA5 KPNA6 KPNB1 KPRP KRT18 KRT7 KTN1 LAMA3 LAMB3 LANCL1 LDHA LDHAL6A LDHB LGALS3BP LIMA1 LIMCH1 LMNA LMNB1 LPCAT1 LRPPRC LTF MAN1B1 MAP1B MARCKS MAT2A MCM2 MCM4 MCM6 MCM7 MEN1 MLEC MMS19 MOV10 MPRIP MRPL11 MRPL41 MRPS30 MT-CO2 MTHFD1 MVP MX1 MX2 MYH1 MYH10 MYH11 MYH13 MYH14 MYH2 MYH3 MYH4 MYH6 MYH7 MYH7B MYH8 MYH9 MYL12A MYL6 MYL9 MYO18A MYO1A MYO1B MYO1C MYO1D MYO1G MYO6 NAP1L1 NCAPD2 NCAPH NCBP1 NCBP2 NDUFA9 NHERF2 NIPSNAP1 NME1 NOP53 NPEPPS NUP205 P4HB PABPC1 PABPC1L PABPC3 PABPC4 PABPC5 PAWR PCBP2 PCBP3 PCMT1 PDCD6 PDIA3 PDIA4 PDIA6 PFKL PFN1 PGAM1 PGK1 PGRMC1 PHB1 PHGDH PKM PLEC PLOD2 PNN POGZ POLR2E PPP1R12A PPP2CA PPP2CB PPP2R1A PPP2R1B PPP6C PPP6R1 PRDX1 PRDX2 PRDX6 PRKCSH PRPF39 PRRC2C PSMA1 PSMA2 PSMA3 PSMA4 PSMA5 PSMA6 PSMA7 PSMA8 PSMB1 PSMB2 PSMB3 PSMB4 PSMB5 PSMB8 PSMC2 PSMC3 PSMC4 PSMC5 PSMC6 PSMD1 PSMD11 PSMD12 PSMD13 PSMD14 PSMD3 PSMD4 PSMD6 PSMD7 PTCD3 PTGES PTMA PTPN1 PURB PYGB QPCT RAB3B RAB5IF RACK1 RARS1 RASEF RBBP4 RCN1 RCN2 RDX RFC2 RFC4 RFC5 RNH1 RPL10 RPL10A RPL14 RPL15 RPL21 RPL24 RPL28 RPL3 RPL32 RPL34 RPL35A RPL36 RPL37A RPL5 RPL7 RPL8 RPLP0 RPLP1 RPLP2 RPN1 RPS12 RPS13 RTRAF RUVBL1 RUVBL2 SAE1 SAMHD1 SAR1A SCFD1 SDHA SEC14L3 SEC16A SEC23A SEC23B SEC24C SEC61A1 SERPINB12 SERPINC1 SERPINH1 SF3B2 SFN SFXN1 SFXN3 SIGMAR1 SKIC8 SKP1 SLC16A1 SLC25A10 SLC25A11 SLC25A12 SLC25A13 SLC25A24 SLC25A3 SLC25A31 SLIRP SMARCC2 SMC4 SNRPA SNX27 SPECC1L SPTAN1 SPTBN1 SRP14 SRRM1 SRSF9 SSBP1 SSR1 SSR4 STAU1 STOML2 STRAP STRBP STT3A STUB1 SURF4 TAX1BP1 TECR TELO2 TES TF TGM2 TIMM50 TM9SF3 TMEM33 TMEM40 TMOD3 TMX3 TNRC6B TNS3 TOP2A TOR4A TP53 TP53BP1 TPI1 TPM1 TPM2 TPM4 TPR TRIM21 TRIM28 TRIM29 TTBK2 TTI1 TUBA8 TUBB1 TUBB3 TUBB6 TUBGCP3 UBA2 UBAC2 UBE3C UBR4 UBR5 UBTF UBXN1 UGGT1 UPF1 UQCRC1 UQCRC2 VAPB VCL VCP VIM VTN XPO1 XRCC5 YTHDF3 YWHAB YWHAE YWHAG YWHAH YWHAZ ZNF281 ZW10 ZYG11B

Column: pcbi.1014698.s004.xlsx-CFTR_Data-疾病下低温6h
Genes (214): A2M ACTN1 ACTN2 ACTN4 ACTR1A ADRM1 AIMP1 AP1B1 ARCN1 ARF6 ATP5F1A ATP5F1B ATP5MF ATP5PD BAG2 BSG C1QBP C3 CAD CALR CANX CAV1 CCT2 CCT4 CCT5 CCT8 CDC37 CDH1 CFTR CHUK CLTC COPA COPB1 COPB2 CTNNA1 CTNNB1 CTSB CTSD DARS1 DCTN1 DCTN2 DDOST DLST DNM2 DYNC1H1 EEF2 EGFR EIF3A EIF3E EIF3F EIF3I EIF6 ELOB ELOC EMD EPRS1 EXOC8 EXOSC6 EZR FHL2 GNAI2 GOLM1 HNRNPC HNRNPM HSP90B1 HSPA4 HSPA5 HSPA8 HSPB1 HSPD1 HSPH1 IARS1 ISG15 ITGA2 ITGA3 ITGB4 KPNA2 KPNB1 KRT18 LAMA3 LAMB3 LDHA LMNA LMO7 MAP1B MCM2 MCM4 MCM6 MCM7 MDH2 MEN1 MSN MYH9 NCAPH NCBP1 NCBP2 NCLN NDUFA9 NDUFS3 NHERF1 NHERF2 NME1 NUP205 P4HB PABPC1 PCBP2 PDIA3 PDLIM1 PFN1 PGK1 PKM PLEC POLR2E PPP1R12A PPP2CA PPP2CB PPP2R1A PPP2R1B PPP2R2A PPP3CA PRDX1 PRKCSH PSEN1 PSMA1 PSMA2 PSMA3 PSMA4 PSMA5 PSMA6 PSMA7 PSMB1 PSMB2 PSMB3 PSMB4 PSMB5 PSMC2 PSMC3 PSMC4 PSMC5 PSMC6 PSMD11 PSMD12 PSMD14 PSMD3 PSMD4 PSMD6 PSMD7 PTPN1 RACK1 RARS1 RBBP4 RFC2 RFC4 RFC5 RPL10 RPL10A RPL14 RPL15 RPL21 RPL24 RPL28 RPL3 RPL32 RPL34 RPL35A RPL37A RPL5 RPL7 RPL8 RPLP0 RPLP1 RPLP2 RPN1 RPS12 RPS13 SEC23A SEC23B SF3B2 SFN SKP1 SMARCC2 SNRPA SPTAN1 SPTBN1 SRRM1 SRSF9 SSR1 SSR4 STAT3 STAU1 STIP1 STRAP STT3A TF TGM2 TP53 TP53BP1 TPM1 TPR TRIM28 TUBB3 UBR5 UBTF UPF1 VCP XPO1 XPOT XRCC5 YWHAB YWHAE YWHAG YWHAH YWHAZ ZW10

Column: pcbi.1014698.s004.xlsx-CFTR_Data-Unnamed_8
Genes (558): A2M ACOT9 ACSL3 ACSL4 ACTN1 ACTN2 ACTN4 ACTR1A ACTR2 ADRM1 AFG2A AGK AGPAT2 AHCY AHNAK AHSA1 AIMP1 AKAP12 ALG1 AMFR ANKRD13A ANXA3 AP1B1 APOL2 ARCN1 ARF4 ARF6 ARPC5L ATP1B1 ATP2A1 ATP2A2 ATP2A3 ATP2B1 ATP2B4 ATP5F1A ATP5F1B ATP5MF ATP5PD ATP5PO AUP1 BAG2 BAG3 BAG5 BRI3BP BSG C1QBP C3 C9 CAD CALHM3 CALM3 CALR CANX CAPZA1 CAPZB CAV1 CBR1 CCAR2 CCDC80 CCT2 CCT4 CCT5 CCT8 CDC37 CDH1 CDH3 CDKAL1 CEPT1 CHTF18 CHUK CIP2A CKMT1A CLPTM1 CLTC CLTCL1 CNOT12 COPB1 COPB2 COPE COPG1 COPG2 COPS4 CPNE1 CTBP2 CTNNA1 CTNNB1 CTPS1 CTSB CTSD DAAM1 DARS1 DAZAP1 DBN1 DBNL DCTN1 DCTN2 DDOST DENND4C DERL1 DERL2 DHCR7 DHRS7B DLST DNAJA1 DNAJA2 DNAJB1 DNAJB12 DNAJB14 DNAJB2 DNAJB5 DNAJB6 DNM2 DPM1 DSP DSTN DYNC1H1 DYNC1LI1 DYNC1LI2 EBNA1BP2 ECI2 ECPAS EEF1B2 EEF2 EGFR EHD1 EIF3A EIF3E EIF3F EIF3I EIF3L EIF6 ELOB ELOC EMD ENO1 EPCAM EPPK1 EPRS1 ERGIC1 ERLIN2 ESYT1 ESYT2 EXOC4 EZR FAM91A1 FAR1 FHL2 FKBP8 FLG2 FLII FLNB FTH1 GANAB GCDH GDI2 GLUD1 GMPPA GNAI2 GNAI3 GOLM1 GPI GPN3 GRN GRPEL1 HACL2 HAUS8 HAX1 HNRNPC HNRNPM HNRNPUL1 HOOK2 HPX HSD17B12 HSP90B1 HSPA4 HSPA4L HSPA5 HSPA8 HSPA9 HSPB1 HSPB8 HSPBP1 HSPD1 HSPE1 HSPH1 HUWE1 IARS1 ICAM1 IGF2BP2 IGF2BP3 IL1R2 IMMT IMPDH2 IPO4 IPO7 IPO8 IPO9 IQGAP3 ISG15 ITGA2 ITGA3 ITGB4 KDELR1 KDELR2 KLHL22 KPNA2 KPNB1 KPRP KRT18 KRT7 KRT80 KTN1 LAMA3 LAMA5 LAMB3 LDHA LDHAL6A LDHB LGALS3BP LIMCH1 LMNA LMNB1 LMNB2 LMO7 LPCAT1 LRPPRC LRRFIP2 LTF MACC1 MAP1B MAP2K3 MARCKS MCM2 MCM4 MCM6 MCM7 MDH2 MEN1 MIMS1 MLEC MMS19 MOV10 MPRIP MRPL11 MRPL41 MRPS30 MSN MT-CO2 MTHFD1 MX1 MX2 MYH1 MYH10 MYH11 MYH13 MYH14 MYH2 MYH3 MYH4 MYH6 MYH7 MYH7B MYH8 MYH9 MYL12A MYL6 MYL9 MYO18A MYO1A MYO1C MYO1D MYO1G MYO6 NAP1L1 NCAPD2 NCAPG NCAPG2 NCAPH NCBP1 NCBP2 NCLN NDUFA9 NDUFS3 NEDD4L NHERF1 NHERF2 NIPSNAP1 NME1 NOMO1 NOMO2 NOP53 NPEPPS NTPCR NUP155 NUP205 P4HB PABPC1 PABPC1L PABPC4 PARK7 PAWR PCBP2 PCBP3 PCMT1 PDIA3 PDIA4 PDLIM1 PDXDC1 PFKL PFN1 PGK1 PGRMC1 PGRMC2 PHB1 PHGDH PIGS PIGU PKM PLEC PLPP6 PNISR PNN POGZ POLR2E PPA1 PPL PPP1R12A PPP2CA PPP2CB PPP2R1A PPP2R1B PPP2R2A PPP3CA PPP6R1 PPP6R3 PRDX1 PRDX2 PRDX6 PRKCSH PRKD2 PRPF39 PRRC2C PSEN1 PSMA1 PSMA2 PSMA3 PSMA4 PSMA5 PSMA6 PSMA7 PSMA8 PSMB1 PSMB2 PSMB3 PSMB4 PSMB5 PSMB8 PSMC2 PSMC3 PSMC4 PSMC5 PSMC6 PSMD1 PSMD11 PSMD12 PSMD13 PSMD14 PSMD3 PSMD4 PSMD6 PSMD7 PTCD3 PTGES PTMA PTPN1 PURB PXDN PYGB QPCT QSOX2 RAB18 RAB3B RAB5C RACK1 RANBP1 RARS1 RBBP4 RCN1 RDX RFC2 RFC4 RFC5 RHOT2 RICTOR RIOK3 RNH1 RPL10 RPL10A RPL14 RPL15 RPL21 RPL24 RPL28 RPL3 RPL32 RPL34 RPL35A RPL36 RPL37A RPL5 RPL7 RPL8 RPLP0 RPLP1 RPLP2 RPN1 RPS12 RPS13 RRM2 RTRAF RUVBL1 RUVBL2 SAAL1 SAE1 SAMHD1 SAR1A SCFD1 SCRIB SDHA SEC14L3 SEC16A SEC22A SEC23A SEC23B SEC24C SEC61A1 SEL1L SERPINA1 SERPINC1 SERPINH1 SF3B2 SFN SFXN1 SFXN3 SHMT2 SIGMAR1 SKIC8 SKP1 SLC16A1 SLC16A3 SLC25A10 SLC25A11 SLC25A22 SLC25A24 SLC25A3 SLC25A31 SLC27A3 SLC27A4 SLC30A7 SLC39A14 SMARCC2 SMC4 SNRPA SPECC1L SPTAN1 SPTBN1 SPTLC2 SRRM1 SRSF9 SSBP1 SSR1 SSR3 SSR4 STAT3 STAU1 STIP1 STK3 STRAP STRBP STT3A SUCLA2 SURF4 TAGLN2 TARDBP TBC1D9B TELO2 TES TF TGM2 THADA THBS2 THEM6 TIMM50 TKT TM9SF2 TM9SF3 TMEM165 TMEM33 TMEM40 TMEM43 TMX3 TNPO3 TNRC6B TNS3 TOP2A TOR1AIP2 TOR4A TP53 TP53BP1 TPI1 TPM1 TPM2 TPM4 TPR TRAFD1 TRIM21 TRIM28 TRIM29 TRIM32 TRIM5 TRIO TTBK2 TTC27 TTI1 TUBA8 TUBB1 TUBB3 TUBB6 TUBG2 TUBGCP3 UBAC2 UBE3C UBR4 UBR5 UBTF UGDH UGGT1 UMPS UNC45A UPF1 VAPA VCP VDAC2 VPS4A VTN VWA8 XPO1 XPOT XRCC5 YIF1B YIPF5 YME1L1 YWHAE YWHAG YWHAH YWHAZ ZC3H18 ZW10

Column: pcbi.1014698.s004.xlsx-CFTR_Data-疾病下低温24h
Genes (63): ACTN1 ACTN4 AP1B1 ARF6 ARPC4 ATP5F1B ATP5MF BAG2 CANX CFTR CLTC DES DNM2 DYNC1H1 EEF2 FLII HNRNPC HSP90B1 HSPA5 HSPA8 KPNB1 KRT18 LAMA3 MYH9 NHERF2 PABPC1 PFN1 PLEC PPP2CA PPP2R1A PPP2R1B PSMA4 PSMB3 PSMC2 PSMC3 PSMC4 PSMC6 PSMD11 PSMD12 PSMD13 PSMD7 RPL14 RPL28 RPL7 RPLP0 RPLP2 RPN1 RPS12 RUVBL1 S100A8 SFN SVIL TPM1 TPM2 VCP VIM XPO1 XRCC5 YWHAB YWHAE YWHAG YWHAH YWHAZ

Column: pcbi.1014698.s004.xlsx-CFTR_Data-Unnamed_10
Genes (198): AAR2 ACSL3 ACSL4 ACTN1 ACTN2 ACTN4 AP1B1 APOL2 ARF4 ARF6 ARL1 ARPC4 ARPC5L ATP2A1 ATP2A2 ATP5F1A ATP5F1B ATP5MF BAG2 BAG3 BAG5 C1QBP C3 CALHM3 CALM3 CALML3 CANX CAPZA1 CAPZA2 CAPZB CAV1 CBR1 CFTR CHTOP CLTC CLTCL1 DBN1 DES DHRS7B DNAJA1 DNAJA2 DNAJB2 DNM2 DSP DYNC1H1 EBP ECI2 EEF1B2 EEF2 EHD1 EMD ENO1 ERAP1 ERH FAF2 FLG2 FLII FLNB FTH1 GRN HNRNPC HNRNPM HRNR HSP90B1 HSPA5 HSPA8 HSPA9 HSPB1 HSPD1 HSPH1 HYOU1 IL1R2 IMMT IPO9 KPNB1 KRT18 KRT7 KRT72 LAMA3 LAMB3 LGALS3BP LIMA1 LIMCH1 LMO7 LRRFIP2 MCM7 MYH1 MYH10 MYH11 MYH13 MYH14 MYH2 MYH3 MYH4 MYH6 MYH7 MYH7B MYH8 MYH9 MYL12A MYL6 MYL9 MYO1A MYO1B MYO1C MYO1D MYO1G MYO6 NDUFA9 NHERF2 NPEPPS PABPC1 PABPC4 PDIA6 PFN1 PIGU PKM PLEC PPP2CA PPP2CB PPP2R1A PPP2R1B PRDX2 PRDX6 PRKDC PSMA4 PSMB3 PSMB8 PSMC2 PSMC3 PSMC4 PSMC6 PSMD11 PSMD12 PSMD13 PSMD3 PSMD7 PTGES QPCT RASEF RCN1 RCN2 RPL14 RPL24 RPL28 RPL7 RPL8 RPLP0 RPLP2 RPN1 RPS12 RPS13 RUVBL1 S100A8 S100A9 SAE1 SERPINH1 SFN SFXN1 SLC25A1 SLC25A11 SLC25A24 SLC25A3 SLC25A31 SPRR1B SPTAN1 SSBP1 STOML2 SURF4 SVIL TECR TGM2 TIMM50 TMOD2 TMOD3 TNPO3 TPM1 TPM2 TPM4 TRIM21 TRIM29 TTBK2 TUBA8 TUBB1 TUBB3 TUBB6 UQCRC2 VCP VIM VTN XPO1 XRCC5 YWHAB YWHAE YWHAG YWHAH YWHAZ ZW10

Column: pcbi.1014698.s004.xlsx-CFTR_Data-野生-疾病基因
Genes (576): A2M AARS1 AARS2 ABCB10 ABCB7 ABCB8 ABCC11 ACLY ACSL3 ACSL4 ACTN1 ACTN2 ACTN4 ACTR1A ACTR3 ACTR3B ADAM17 AFG2A AGK AHCY AHNAK AHSA1 AIFM1 AIMP1 AKAP12 ALDH1B1 ALDOA ALG1 ALOX12B AMFR ANKRD13A ANXA1 ANXA3 ANXA5 AP1B1 APMAP ARF4 ARL1 ARL6IP4 ARPC2 ARPC4 ARPC5L ATAD3A ATP2A1 ATP2A2 ATP2A3 ATP2B1 ATP2B4 ATP5F1A ATP5F1B ATP5MG ATP5PD ATP5PO ATXN10 AUP1 BAG2 BAG3 BLMH BSG C1QBP C3 CAD CALHM3 CALML3 CALR CAP1 CAPN2 CAPZA1 CAPZA2 CAST CAT CAV1 CBR1 CCAR2 CCDC80 CCT2 CCT4 CCT5 CCT8 CDC37 CDH1 CDH3 CFTR CHUK CIP2A CLPTM1 CLTC CNN2 CNOT12 COG6 COPA COPB1 COPB2 COPE COPG1 CPNE1 CSTA CTBP2 CTNNA1 CTNNB1 CTPS1 CTSD DAAM1 DAP3 DARS1 DAZAP1 DBN1 DBNL DCTN1 DCTN2 DDOST DERL1 DERL2 DES DLST DNAJA1 DNAJA2 DNAJB1 DNAJB12 DNAJB2 DNAJB6 DNM2 DPM1 DSC1 DSP DSTN DYM DYNC1H1 DYNC1LI2 EBNA1BP2 ECI2 EEF1B2 EEF2 EGFR EHD1 EIF2B4 EIF3A EIF3E EIF3I EIF3K EIF3M EIF5A ELOB ELOC EMD ENO1 EPCAM EPPK1 EPRS1 ERAP1 ERH ERLIN1 ESYT1 ESYT2 EXOC4 EXOC7 EXOC8 EXOSC6 EZR FABP5 FAF2 FASN FBXO21 FHL1 FKBP8 FLG2 FLII FSCN1 FTH1 GANAB GCDH GDI1 GFPT1 GGCT GLO1 GPI GPRC5A GRN GRPEL1 GSDMA H1-10 HAX1 HDAC2 HNRNPC HNRNPM HNRNPUL1 HPX HRNR HSD17B12 HSD17B4 HSP90B1 HSPA4 HSPA4L HSPA5 HSPA8 HSPA9 HSPB1 HSPD1 HSPE1 HSPH1 HUWE1 HYOU1 IARS1 ICAM1 IDH2 IDH3A IDH3B IGF2BP2 IGF2BP3 IL1R2 IMMT IMPDH2 IPO4 IPO7 IPO8 IPO9 IQGAP3 IRS4 ISG15 ITCH ITGA2 ITGA3 ITGB1 ITGB4 KDELR1 KDELR2 KHSRP KLHDC10 KLHL22 KPLCE KPNA2 KPNA6 KPNB1 KPRP KRT23 KRT33A KRT7 KRT72 KRT80 LAMA5 LAMB3 LAMP1 LANCL1 LDHA LDHAL6A LDHB LGALS3BP LIMA1 LIMCH1 LMAN2 LMNA LMNB1 LMNB2 LMO7 LPCAT1 LRBA LRPPRC LRRFIP2 LTF LTN1 MAP1B MARCKS MAT2A MCM2 MCM4 MCM6 MCM7 MDH2 MDN1 MMS19 MOV10 MPRIP MRI1 MRPL11 MRPL41 MRPS30 MSN MTHFD1 MTOR MVP MX2 MYH1 MYH10 MYH11 MYH13 MYH14 MYH2 MYH3 MYH4 MYH6 MYH7 MYH7B MYH8 MYH9 MYL12A MYL6 MYL9 MYO18A MYO1A MYO1B MYO1C MYO1D MYO1G MYO6 NAP1L1 NCAPD2 NCAPG NCAPH NCBP1 NCBP2 NCEH1 NDUFA9 NHERF1 NHERF2 NMRAL1 NOP53 NPEPPS NTPCR NUP210 OTULIN P4HB PABPC1 PABPC1L PABPC3 PABPC4 PABPC5 PARK7 PAWR PCBP3 PCF11 PCMT1 PDIA3 PDIA4 PDIA6 PDXDC1 PDXK PFKL PFN1 PGAM1 PGAM2 PGAM4 PGK1 PGRMC1 PGRMC2 PHB1 PHGDH PJA2 PKM PLD3 PLEC POF1B POLR2E PPA1 PPP1R12A PPP2CA PPP2CB PPP2R1A PPP2R1B PPP2R2A PPP2R2B PPP2R2D PPP6R3 PRDX1 PRDX2 PRDX6 PRPF39 PRRC2C PSMA1 PSMA2 PSMA3 PSMA4 PSMA5 PSMA6 PSMA7 PSMA8 PSMB1 PSMB2 PSMB3 PSMB4 PSMB5 PSMC2 PSMC3 PSMC4 PSMC6 PSMD1 PSMD11 PSMD12 PSMD14 PSMD3 PSMD4 PSMD7 PSMD8 PTCD3 PTGES PTMA PURB PXDN PYGB PYGL PZP QPCT RAB14 RAB18 RAB3B RAB3GAP2 RAB5A RAB5B RAB5C RAC2 RACK1 RANBP1 RANBP2 RARS1 RASEF RBBP4 RCN1 RCN2 RFC2 RFC5 RGPD4 RNH1 RPL10A RPL14 RPL15 RPL21 RPL24 RPL28 RPL3 RPL32 RPL34 RPL36 RPL37A RPL5 RPL7 RPL8 RPLP0 RPLP1 RPLP2 RPN1 RPS12 RPS13 RPS15 RTRAF RUVBL1 RUVBL2 S100A8 SAAL1 SACM1L SAE1 SAMHD1 SAR1A SCAMP2 SCRIB SDHA SEC16A SEC23A SEC23B SEC24C SERPINA1 SERPINC1 SERPINH1 SF3B2 SFN SFXN1 SFXN3 SKIC8 SKP1 SLC16A1 SLC25A10 SLC25A11 SLC25A12 SLC25A13 SLC25A24 SLC25A3 SLC25A31 SLIRP SMARCC2 SMC4 SNRPA SNX27 SORCS1 SPECC1L SPRR1B SPTAN1 SPTBN1 SPTLC2 SRP14 SRRM1 SRSF9 SSBP1 SSR1 SSR4 STOML2 STRBP SUCLA2 SUCLG2 SURF4 TAF10 TAGLN2 TARDBP TARS2 TAX1BP1 TBC1D15 TBC1D9B TECR TES TF TGM2 TGM3 THADA TIMM50 TKT TM9SF2 TM9SF3 TMEM165 TMEM33 TMOD2 TMOD3 TNPO3 TNS3 TOP2A TOR4A TP53 TP53BP1 TPI1 TPM1 TPM2 TPM4 TPR TRAFD1 TRIM21 TRIM28 TRIM29 TRIM5 TTC27 TTI1 TUBA8 TUBB1 TUBB3 TUBB6 TUBG2 UBA1 UBAC2 UBE3C UBR3 UBR4 UBR5 UBXN1 UGDH UGGT1 UNC45A UPF1 UQCRC1 UQCRC2 VAPA VAPB VCL VCP VDAC2 VIM VTN XPNPEP3 XPO1 XPO4 XPOT XRCC5 YME1L1 YTHDF2 YTHDF3 YWHAB YWHAE YWHAG YWHAH YWHAZ ZW10 ZYG11B
